Source: Rummagene, which extracts columns of genes from supplementary tables. Genes are given as human symbols even where the study used another organism, and not in the table's order.

Genes (6): ABCA2, ABCA3, ABCA5, ABCB6, ABCB9, ABCD4
Column: pharmaceutics-17-01255.nxml-Table_1-Transporter

Paper: PMC12566903
